Paper: PMC12211440 (part 3 of 3)
Gene lists read by software from the paper's tables and supplementary files (Rummagene). Names were converted to human gene symbols, whatever the organism studied; row order is not kept.

Column: 12864_2025_11807_MOESM4_ESM.xlsx-Table_S3-Unnamed_8
Genes (184): ABCA10 ACADM ACRV1 AGTPBP1 AHI1 AMMECR1 ANGPTL5 ANK1 ANKRD31 ANO7 ARHGAP24 ARHGEF10 ARHGEF38 ARX ASGR2 ATP13A5 BBS12 BMERB1 BRSK1 C12orf42 C16orf46 C19orf44 CASP10 CASS4 CDC42BPG CDC50B CEP19 CERS3 CFAP74 CHMP4B CLCN2 CLCN6 CLCN7 CNTNAP4 COMMD3 COQ5 CRADD CREB3L3 CREB3L4 DEPDC4 DGCR2 DNAJB2 DNAJC14 DOCK11 DPM3 DTD1 EDNRA ELOVL1 EML4 ENTPD4 ENTPD6 FAM161B FAM180A FAM50A FAM86B1 FBXO48 FITM2 FLT3 FRS3 FUZ GBA2 GDPD4 GON4L GPKOW GRM8 GTF2IRD1 GTPBP1 H1-4 HAUS8 HIVEP3 IFT70A IGF2R INSC IRAK4 ITGA3 KIF1C KIZ KMT2A KRT18 KRT7 KRT80 LCA5L LCP2 LRP3 LRRC8E MAP3K14 MAPK3 MCHR1 MIER1 MIGA1 MIOX MORN4 MPC1L MTHFSD MYH14 NBPF3 NEK11 NENF NFIA NME5 NPAS1 NPRL2 NT5C NTPCR NTRK3 NUBPL OCEL1 OR51D1 OR52E6 PARP4 PCNX3 PHF10 PLAAT1 PLCH1 PM20D2 POC1A PPIP5K1 PTPRF PYGB RAB19 RALGPS2 RASL10A RIBC1 RNF166 RNF32 RPAP2 RPS6KL1 SCAI SEMA3A SFMBT2 SLC26A2 SLC28A3 SLC29A2 SLC35F6 SLC4A8 SLC51A SLC9A7 SLCO1B1 SNRNP70 SORBS3 SOSTDC1 SP100 SPAG1 SPDYA SSBP4 ST7L TBKBP1 TGFBR3 TMED3 TMEM125 TMEM254 TNIP1 TRANK1 TRAPPC6A TRERF1 TRIM66 TRPM1 TST TTC13 TXNL4A TXNRD2 UGGT2 UNC45A UNC79 VIM VPS16 VSIG10L VWF WASHC2A WDR35 WSCD2 YAE1 YY2 ZDHHC2 ZER1 ZFC3H1 ZHX1-C8orf76 ZNF133 ZNF512 ZNF524 ZNF653 ZNF763 ZSCAN31 ZSWIM1

Column: 12864_2025_11807_MOESM4_ESM.xlsx-Table_S3-Unnamed_9
Genes (183): ABCC2 ABRACL ACTN4 ADAM32 ADGRG1 AGA AK8 AKR1B10 ALG10 AP2A2 AQP6 ARFRP1 ARRDC1 ARSG ATG4D AUH BATF3 BLOC1S2 C1orf216 C1orf54 C3orf62 C8orf89 CABP7 CACFD1 CAMK2D CC2D1B CCM2 CDHR3 CEP72 CFAP90 CFAP97D2 CFD CHCHD5 CHTF18 CMKLR1 COG4 CYB5R5 DCDC1 DHFR2 DYNLRB2 ELP5 FAHD2A FAM53B FASN FASTK FBN1 FBXO3 FDXR FKRP FOXO3B FOXRED1 GAL GANC GARNL3 GCHFR GCNT7 GOLPH3 GPAA1 GPATCH2 GSTP1 GTF2IRD2B GUK1 H2AC4 H3C13 HEG1 HEXD HSF2 HYPK IKBKG IL20RA IMPA2 KANSL1 KANTR KAT14 KCNK1 KCTD18 KIF19 KLC1 KLF13 KLHL22 KNDC1 LDB1 LGALS4 LIPT2 LIX1L LMO2 LPIN3 LRRIQ3 LY6E MAGEB1 MAPK8IP2 MARCHF11 MARCHF9 MEGF8 MEIOB MMP24OS MN1 MYO1B MYO1F MYO5C NAT14 NDUFAF3 NELFB NKD1 NSMCE1 OBSL1 OR1L8 PARVA PAXX PC PCDH11Y PCLAF PCNX1 PDF PI4KA PIEZO1 PIGL PIGW PIK3CB PLD3 PLEKHH3 PLEKHJ1 PLSCR4 POTEH POU5F1 PPIC PPM1M PRDM7 PRG3 PRORP PRPH QRICH2 RAB26 RAB34 REC8 RECK RGS11 RIC1 RIC3 RPP25L RTN2 RWDD4 SCAMP5 SCUBE2 SEPTIN14 SF3A2 SLC16A5 SLC24A1 SLC2A4 SLC2A9 SLC35E2B SLC35G2 SLC47A1 SLCO2A1 SMPD1 SPAG4 SPNS2 SULT2B1 SWI5 SYNGR4 TAT TEDC1 TEF TENT5D TERT THOC3 TLL2 TMEM223 TNRC6C TRUB1 TWF2 TYK2 UBXN6 VASH1 VAV2 WNT3 ZFAND1 ZFPL1 ZFTA ZNF37A ZNF713 ZNF718 ZNF784

Column: 12864_2025_11807_MOESM4_ESM.xlsx-Table_S3-Unnamed_10
Genes (149): ACTR3 AKR1C3 ALKBH7 ANKRD49 APC APOA2 ASPH ATOX1 ATP5MJ BBLN BTF3 CD9 CDC37L1 CDIP1 CECR2 CHD8 COMMD6 COPE COX7A2 CSGALNACT2 CTRB1 CTRB2 CUL4B CZIB DENND5A DERL1 DOT1L DZIP3 ECT2 EEF1B2 EIF3F ERCC6L ERO1A ETHE1 FGGY GAPDH GMCL1 HIGD1A HIGD2A HIGD2AP2 HINT1 HMGA1 HMGXB3 IL17B IMPDH2 KIF3B KRABD2 LGALS1 LRP5 LRRFIP2 LTBP4 MIDEAS MIS18BP1 MPZL1 MYLK3 MYSM1 N4BP2L2 NDC80 NDUFA11 NDUFB2 NFE2L1 NME2 NOL8 NOP53 NPIPB11 OSBPL8 PCMTD2 PGGT1B PIKFYVE PLAAT3 PLEKHA3 PRRC2C PTGES3 RAB39B RBFA RIOK2 RPA3 RPL10 RPL10A RPL11 RPL12 RPL15 RPL18A RPL23 RPL23A RPL24 RPL27 RPL27A RPL28 RPL29 RPL30 RPL31 RPL32 RPL35 RPL35A RPL8 RPLP1 RPLP2 RPS11 RPS12 RPS13 RPS14 RPS15 RPS15A RPS16 RPS19 RPS2 RPS20 RPS23 RPS25 RPS27A RPS3 RPS5 RPS6 RPS9 RPSA SCLT1 SEC61G SERPINF1 SGO1 SH2B1 SHTN1 SIRT3 SLC1A6 SNX5 SRSF11 SSR4 SSU72L5 STK40 STX8 SURF4 TMEM256 TOX2 TPT1 TRIM44 TRMT13 TTC9C TXLNG TXNDC17 TYRO3 UBA52 UQCRQ USP29 USP32 XAB2 ZFP82 ZNF107 ZNF302 ZSCAN30

Column: 12864_2025_11807_MOESM4_ESM.xlsx-Table_S3-Unnamed_11
Genes (146): ABCA5 ABHD13 ABHD14A ADCYAP1R1 ADORA1 AKT3 ALG10B ALG14 ANKS1B ARHGEF1 ARPC1B ARSB ASPSCR1 ATP13A4 ATP2A1 B3GNT5 B4GALNT3 BICRAL BMF BNC2 C11orf16 CA13 CARNMT1 CATSPERB CATSPERG CCDC71 CD8B CDK5R2 CES4A CFAP418 CIDEC CIROZ COG1 COL27A1 COLEC11 CSPG4 DMGDH DMRT1 DRC7 DSCAML1 DUSP28 EME1 EML5 EPG5 EPHX2 ERG ETS2 EXOC7 FAM81A FAM90A26 FCHSD1 GAL3ST1 GAMT GCOM1 GDPGP1 GOLGA8H GPM6A GPR18 GTF2I HSPB6 IGSF1 IL4R IMPG1 IQCH KCNAB2 KCNJ4 KCNN4 KDM8 KIRREL3 KREMEN1 KRTAP19-8 LGALSL LIN7B LOXL2 LRGUK LRP8 LRRC45 LRRC75A LRRIQ1 LYN MAPK8IP1 MAPK9 MCRIP1 MDGA2 MED18 MEI1 MEIOC MGAM2 MICALL2 MLH3 MMAB MTMR10 MTMR8 NCOR2 NEMP2 NFKBIE NLRP12 NMRK1 NR4A1 NRCAM ODAD1 PCDH1 PEG10 PHYHIPL PLAT PNPLA3 PRRG2 RAB40C RFX7 RNF182 RUNDC3A SCO2 SDK1 SH3BGRL2 SLC25A21 SLC2A5 SLC45A1 SMDT1 SNTG2 SPTBN2 TEKT5 TERB1 THEMIS TLCD5 TMTC2 TRIB2 TRIM52 TSHZ2 TVP23A UBXN10 VEGFB VPS51 WNK2 WNT5A XG XPNPEP1 ZC3H6 ZDHHC24 ZNF197 ZNF234 ZNF280D ZNF414 ZNF418 ZNF454 ZNF527 ZNF83

Column: 12864_2025_11807_MOESM4_ESM.xlsx-Table_S3-Unnamed_12
Genes (123): ABCA6 ACTR3C ADAM11 ADAM21 AGBL4 AKR1C4 ALG1L2 ANKRD16 ARID5B ATP6V0D1 BCKDHB BIRC3 CACNB4 CAMSAP3 CASZ1 CBY2 CD99 CDK5RAP3 CELF3 CFAP206 CFAP52 CLEC2D COA3 COX11 CPTP CRACR2A CSMD3 CUL9 DACT1 DGKG DLGAP4 DNAAF1 DRC4 EGLN3 EOMES ESRRG ETNK2 FAM180B FAM3A FAM86B2 FAM90A12 FAM90A24 FANCG FCGR1A FPGT FRG2B FRG2C FRRS1L G6PC3 GATA3 GFI1 GOLGA7B GPAT2 GSS INO80E ITGA2 KCNA4 KLC2 LIPH LITAFD LUZP2 LYPD5 MATN2 NECAB3 NEK5 NOBOX NRL OCM2 OPRM1 PIDD1 PLBD2 PLEKHG7 PMVK PNLDC1 POMGNT1 PPP1R1C PRKAA2 PRKCZ PTCH1 PTPN18 RARB RHOU SBF2 SERF1B SH3BP2 SH3GL2 SHANK2 SLC12A4 SLC16A8 SLC24A4 SPINK5 SSH3 SSU72L3 SSU72L4 STXBP2 SYT5 TAF11L12 TMEM121B TNS2 TRAPPC14 TRIM43 TRIM43B TRIM49 TRIM49B TRIM49D1 TTC38 UBE2E1 USP27X USP51 VRK2 WDR25 WDR91 WNT8B WTIP XRCC2 ZC4H2 ZDHHC14 ZFP2 ZNF346 ZNF627 ZNF860 ZSCAN10 ZSCAN5C

Column: 12864_2025_11807_MOESM4_ESM.xlsx-Table_S3-Unnamed_13
Genes (95): ACSBG1 ACSL5 ANG ANGPT1 APBA3 BAG2 C14orf93 C5orf24 CACNB1 CCDC13 CCDC24 CDKL1 CEMIP CENPB CFAP43 CHPF2 CNNM4 CNOT12 CPNE8 DAG1 DCAKD DDIT4L DDRGK1 DGAT2 DGLUCY DYNC1H1 ELAC1 ENDOG EPHX3 ERF FAM43A FBXO6 GPRC5B H3C1 HEMK1 HUS1B IFT172 KCTD17 KDM4B LNP1 LPAR1 LSR MAF1 ME2 MEIS1 MFSD6 MORN1 MPZL3 MYO18B NAA38 NBPF10 NPNT NR2F6 NUP62CL PCBP3 PFKL PGPEP1L PIGBOS1 PMS2 PPY PRICKLE1 PSEN2 PTGDR PTRHD1 RABL2A RAMACL RANBP17 RFPL2 RNF220 RPL17 RWDD2A RWDD2B SAC3D1 SARS2 SEM1 SEMA7A SERPINI1 SLC12A9 SLC20A2 SOD2 SPATA1 SPATS2L STXBP5L SYN3 TCF15 THAP7 TMPRSS6 TNFSF13 TRMT10B TSACC TUBB3 UEVLD VCAN VTI1A XBP1

Column: 12864_2025_11807_MOESM4_ESM.xlsx-Table_S3-Unnamed_15
Genes (93): ABCB10 AGBL3 AMBP AP1S1 B3GALT6 BPHL CACTIN CASP7 CASTOR2 CATSPER1 CCDC122 CCDC134 CCDC157 CDK8 CDKL4 CELA1 CENPM CLN6 COL6A3 COX20 CRB3 CYP26B1 DEXI DNAJC10 DOK3 EEF1AKMT3 EGLN1 ESR1 FAM20B FGFR2 FN3K FOLR1 GLB1L3 HDAC1 HDAC6 HELB HOXC13 IRGQ JMJD4 KCNK12 KCNN1 KCTD9 KIF26A LACTB2 LEPR LRP1 LTAP1 LTO1 MAP3K21 MISFA MRPS5 MXD3 MYH3 MYO15B MYO3A NECTIN1 NECTIN2 NECTIN4 NEIL1 NME1 NOMO1 NOMO2 NPIPA2 PCBP4 PDSS1 PHLDA1 PIK3AP1 PLEKHH2 PPP2R5B PRSS23 PYGL QTRT1 RAB40B RAP2A RNF44 SERF1A SGK3 SLC25A31 SLC25A4 SMPDL3B STAT6 TBC1D20 TMEM260 TMEM39A TPST2 TRAPPC6B TSEN34 UBXN2A WDR24 ZBTB34 ZBTB46 ZNF385C ZNF621

Column: 12864_2025_11807_MOESM4_ESM.xlsx-Table_S3-Unnamed_16
Genes (92): ABHD14B ABTB1 ACHE ACOX1 ADPRS AIF1L ANKMY1 ANKRD26 ARRDC4 ATG16L2 BBS2 BCL7B C8orf76 CASKIN2 CCDC40 CD320 CDKN3 COPZ1 COQ8B CTSA CYB5R2 DMBT1 DUS1L EFHC1 EFNB1 EXOC6 FUT6 GLIS2 GLYCTK GOLGA8M GOLGA8O GORASP1 GPR176 GREM1 GTPBP6 HAVCR1 INTS7 IPMK IQANK1 KANSL1L KLLN LCTL LDLRAD4 LHFPL6 LRRCC1 MAN1C1 METAP1D METTL6 MFSD8 MICAL1 MRPS2 MTARC1 MUL1 MYLK2 NCOA5 OBSCN OPA3 PCSK7 PDXP PIGM PLCD1 PLEKHM3 POLD1 PRKCD RASGEF1A RASIP1 RDH11 RNFT2 RSAD1 SHROOM1 SLC44A5 SLCO1A2 SPAG9 STOML1 TBC1D10A THSD1 TPP1 TSPAN3 TTC7A TUBB2A UBE2Q1 VPS33A VTI1B WDR19 XPO5 ZDHHC11 ZFAND2B ZFP69B ZNF671 ZNF737 ZNF785 ZNF805

Column: 12864_2025_11807_MOESM4_ESM.xlsx-Table_S3-Unnamed_17
Genes (105): ABCE1 ADAM23 ADSS2 ANAPC2 ANKRD53 ARL17A ARPC5 ASTE1 ATP11B ATP6V0A2 AZIN1 BAG1 BMI1 BOLA2B CASK CC2D2A CCDC82 CCPG1 CFAP47 CNNM3 COL26A1 DNAJC5 DNHD1 DOCK3 DPY19L1 DPYSL4 EAF2 ECE1 ENOPH1 FAR1 FBXW11 FKBP5 FYTTD1 GLIPR2 GOLIM4 GSTO1 HTRA2 IREB2 JRKL JUNB KAT2B KCNB1 KIF18A LGI2 LIFR MEGF9 MEIOSIN MNX1 MPHOSPH9 MSANTD4 NIPAL1 NSUN2 OTUD6B PCGF6 PI4K2A PIK3R3 PLAUR POPDC2 PPP1R3E PRKACB PRPF39 PRSS1 PSMA8 PTER RASSF1 RBMXL1 RNASEH2B RNF145 RNF183 RUMY1 RUMY2 RUMY4 RUSC2 SCPEP1 SEC23A SEC24D SENP6 SOBP ST3GAL6 TANGO6 TBX20 TELO2 THAP4 THUMPD2 TM9SF3 TOM1 TTC27 VPS18 YWHAZ ZBTB25 ZC3H10 ZC3H7B ZFP36L2 ZFP37 ZMYM1 ZNF224 ZNF257 ZNF620 ZNF644 ZNF684 ZNF695 ZNF696 ZNF800 ZSCAN20 ZSCAN25

Column: 12864_2025_11807_MOESM4_ESM.xlsx-Table_S3-Unnamed_19
Genes (83): ADM2 ARFGEF2 BHMT BTD CAV2 CCND3 CCNG1 CD99L2 CFAP91 CLGN CPA6 DCLRE1C DCP1A DDX27 E2F5 ECM2 FAM171A1 FHL1 FHL3 FHOD1 FLACC1 FOXC1 FRYL GALNT2 GBE1 GLDC GNB1L GNG3 GPR161 HECTD3 HEXIM2 KAT5 KMT5C KYAT1 LGALS3 LRRC37A2 LRSAM1 MAP4 MARK1 MICALL1 MINDY1 MTX1 MVD NOB1 NOP2 OR7C1 OXNAD1 PAX6 PDP2 PHPT1 PLCG1 PPOX PRMT6 PRMT7 PSD4 PSME3IP1 RCC1 RGS12 RGS17 SCN2A SGSM2 SLC23A2 SLC25A18 SLC30A9 SLC38A12 SMAD9 STARD4 STEAP1B STK26 TEKT3 TFEB TRNP1 TSPAN10 UBASH3B VAC14 VPS9D1 WDR27 WDR6 ZNF276 ZNF334 ZNF460 ZNF592 ZNF883

Column: 12864_2025_11807_MOESM4_ESM.xlsx-Table_S3-Unnamed_20
Genes (65): ABCB8 ABHD17C ABHD6 ADGRL3 AGRN AP1B1 APLP1 BCAT1 C11orf68 CALCB CAMSAP2 CD46 CDCA7 CEBPZOS CERS4 CMSS1 CSTPP1 DLAT EIF2B5 FBF1 FBXL4 FCGRT FCHO2 GTF2H3 HECTD1 HMOX1 HSD17B11 IL18BP IRF3 LTB4R MAGED1 MAN2A2 MEGF11 METTL18 MKKS MRPS17 MTMR9 NIPSNAP2 OR7D4 PGRMC1 PSTK RGPD3 RNASEK RNF26 RPGRIP1 RSBN1 S100A13 SLC39A3 SORD SPATA13 SPATA17 SS18L1 STXBP4 TCP11L1 TMEM222 TMTC1 TSR3 TYMS U2AF1L4 VCPKMT WASHC2A ZBED11 ZNF577 ZNF626 ZNF829

Column: 12864_2025_11807_MOESM4_ESM.xlsx-Table_S3-Unnamed_21
Genes (59): AAAS AADAT AARSD1 ANKRD13D ATF3 COL24A1 DHRS11 DUSP4 EMC1 FA2H FAM110D FLVCR1 IKZF2 IZUMO4 KCTD3 KDSR KIAA1217 KIF2A KRT8 LYPD6B MAN2B2 MAOA MARCKS MARVELD1 MBOAT7 MROH8 MTCP1 MXRA8 NAALAD2 NEFL NPIPB2 NUDT10 PAAF1 PAM16 PFKM PHKA1 POFUT4 POLR2J2 PSTPIP2 RNASEH2A SEMA6C SIX4 SLC37A4 SLIT2 SPMAP2 SPMIP9 SUMF2 TANC1 TFRC TUBB4A ZKSCAN8 ZNF175 ZNF233 ZNF30 ZNF324B ZNF479 ZNF619 ZNF714 ZNF84

Column: 12864_2025_11807_MOESM4_ESM.xlsx-Table_S3-Unnamed_23
Genes (48): ACACB ACADVL ADPRHL1 AGPAT1 ANOS1 ARPIN BABAM2 BSN C4orf33 CAMKMT CARD10 CDH15 CFAP46 CFAP65 CFAP68 CHRNE DNAH2 EEFSEC EN2 EXTL1 FXN GALNS GFUS GRPR HOMEZ IFT43 KCNQ2 KIAA0513 KLC3 LAMA4 LRRN1 MCAT NECAB2 NR1H3 PANK4 PI4K2B PPIL6 PRMT9 PTPRT RGPD6 SDF4 SLC39A4 TENM2 TLX2 TMEM120A TMEM42 TNRC18 XKR6

Column: 12864_2025_11807_MOESM4_ESM.xlsx-Table_S3-Unnamed_25
Genes (50): ACTN2 AGR2 CACHD1 CARF CATSPERE CCDC102B CHD5 CHM CMYA5 COPB1 CRYBG3 DHX35 ECHDC1 EXOC6B FAM193B FAM90A1 FASTKD3 FGF13 GUCA1B KYNU METTL25 MTBP NBEA NDUFA5 NOVA1 NXT2 OBI1 OR6A2 PSAT1 PYROXD1 SAXO2 SLC16A3 SLC22A15 SNX6 SYCE1 TADA1 TBC1D22B TBC1D4 TCHH TENM1 THADA THAP2 TMEM67 TRAPPC2 TTC16 TTC39B UNC119B UNC5A ZNF45 ZNF792

Column: 12864_2025_11807_MOESM4_ESM.xlsx-Table_S3-Unnamed_26
Genes (45): AGO1 BRAF CCDC43 CSE1L ENTPD1 ERMAP EXOC1 FDXACB1 FSIP1 GALT GCDH GK5 GOSR2 GPC4 GPR19 HELQ IL31RA INPP5B IRS2 JPT2 LETM1 MCM5 MRPL24 MTFR1L MYBBP1A MYT1 NEK8 NEK9 NUBP1 PCCA PRMT5 PRXL2C RAP2C SDAD1 SETBP1 SMG8 SRRM3 TG THOP1 WDR90 ZC3H12C ZNF140 ZNF283 ZNF417 ZNF678

Column: 12864_2025_11807_MOESM4_ESM.xlsx-Table_S3-Unnamed_28
Genes (50): ACIN1 ALKBH3 ANKDD1B ASAP3 AVPI1 C18orf21 CAMK2N1 CCDC110 CDKN1A CGGBP1 DSEL EFHD2 FBXO2 FSCN1 GET4 HRAS ID2 INSM2 LEAP2 MBD3L3 MBD3L5 MOV10L1 MUC4 NES NXF1 PAPPA2 PCDH8 PFDN5 PKIB PLXND1 PMAIP1 PRAMEF1 PRAMEF8 PYGO1 RAMP1 RBP1 RFPL1 RFPL4A RFPL4AL1 RGL1 RND3 SP6 SREBF1 STAC TENT5A TF UBE3D VAMP8 XRCC3 ZNF703

Column: 12864_2025_11807_MOESM4_ESM.xlsx-Table_S3-Unnamed_30
Genes (38): ADCY1 AKR1E2 ALK ARHGAP21 CEP295NL CFAP70 CIB2 CLVS1 CNGB1 CNTN1 ESRRB FOXO4 FTHL17 GALNT15 GLI4 GPHN HS6ST3 KDM3B KIAA1210 KLHL29 MOBP ONECUT1 PRDM5 PRRG3 QTGAL RGS3 RNF123 RXRA SCRN2 SLC25A29 SLC39A12 SRRM4 STAB2 TENM4 TMTC4 TPBGL TRAF1 UGDH

Column: 12864_2025_11807_MOESM4_ESM.xlsx-Table_S3-Unnamed_31
Genes (53): ACSL3 ANKRD37 AQR ARID4B ARPC2 ASCC2 BAZ1A CAMTA1 CCDC34 CDADC1 CENPC CISD1 CNOT2 CPSF4 DHFR EIF5B ERGIC2 ETFDH FAM133B FAM174A FNBP4 GLRX2 GTF2B KHDRBS1 KRIT1 LYAR MED10 MED13L MRPL13 NDUFAF2 NUDCD1 NUP35 OIP5 PAFAH1B2 PITHD1 POLI PRXL2A RBX1 RHEB RPL26L1 RPS6KA5 RSF1 RUNDC1 SNX3 SRP19 SUMO2 SYCP3 TAF1B TMBIM6 USP47 WDR75 YIPF5 ZNF148

Column: 12864_2025_11807_MOESM4_ESM.xlsx-Table_S3-Unnamed_33
Genes (36): AKAP9 ATAD5 ATRX BOD1L1 CASP8AP2 CCDC88A CDCA2 CENPE CIP2A CLSPN COX7A2L DDX43 DEK DHX29 DNAJC2 DNAJC21 EEA1 FANCM GCC2 HMGB1 KIF20B NIPBL NOC3L PCM1 PHF3 PRPF40A RAD51AP1 RBM26 RLF SMC2 SMC3 SMC6 SSB SSX2IP TMEM87A USP16

Column: 12864_2025_11807_MOESM4_ESM.xlsx-Table_S3-Unnamed_34
Genes (41): BKGD DEGS1 ESYT2 FAM177A1 FBXL20 FKBP11 FMC1 H2BC9 IGFL2 ISCU KDELR3 KMT5A LIN54 MCEE MEF2A MERTK METRNL MORN3 MRPS14 MTMR12 NPIPA1 NPIPA5 ORMDL3 OTULINL P4HA2 PARG PDCD6 PLEKHG4B PPP4C RAB22A RNF149 SDF2 SPSB4 STK10 TGIF2 TIGD6 TMEM54 UNK USF1 USP6 ZNRF1

Column: 12864_2025_11807_MOESM4_ESM.xlsx-Table_S3-Unnamed_37
Genes (30): ABHD18 AMZ1 C19orf18 CAPN15 CLCF1 CMBL DMWD E2F3 FAM107B FAM149B1 FBLN2 H4C11 IPO9 IRF2BP1 LRRC61 MPV17 NATD1 NDUFS6 ONECUT2 RAB11FIP3 SLC6A3 SNX17 SPTBN4 STON2 VAMP2 VPS37C VWA2 WDR59 ZNF764 ZNF783

Column: 12864_2025_11807_MOESM4_ESM.xlsx-Table_S6-Table_S6_Two_distinct_types_of_genes_exhibited_upregulated_expression_during_the_8-cell_stage
Genes (60): ADGRL2 ADGRL3 AGO3 ARF4 ATP9B C15orf40 C1D CBL CCNL1 CTDSPL2 CYB5R4 DPY19L1 EIF3K ERH FAABTP IDO1 IPO11 KDM5B LRPPRC LUC7L2 LYPLA1 MTCL2 NSRP1 OGA PRKACB PRKCB PRSS23 PSMD12 PTPA RAB12 RBBP5 RND3 RREB1 SAP30BP SGO2 SHCBP1 SLC35E1 SLC60A2 SMIM7 STAG2 SUMO2 SYAP1 TERF1 TET1 TIAL1 UBA2 UBE2B UBE3C UBTD2 UBXN7 USP7 UTP15 ZNF124 ZNF578 ZNF66 ZNF680 ZNF7 ZNF700 ZNF724 ZNF90

Column: 12864_2025_11807_MOESM4_ESM.xlsx-Table_S6-Unnamed_1
Genes (44): AGPS AKAP11 ANKRD17 ARHGAP42 ATXN3 AURKB BACH2 BCL11B CARMIL1 CBR4 CDC42BPA CHEK1 CLCN5 CRMP1 ELAPOR2 FAM169A FAM222B FIP1L1 FKTN FMNL2 GXYLT2 HMBOX1 JARID2 KMT2C LYPLAL1 MAU2 MCUR1 MIB1 MYSM1 NEDD4L NHLRC3 NUP35 PCDH11X PDXDC1 PRPF40A RASAL2 RCC1L RICTOR SECISBP2L TIGAR TMEM106B TRIM33 XRN1 ZYG11A

Column: 12864_2025_11807_MOESM4_ESM.xlsx-Table_S6-Unnamed_2
Genes (28): ANKS1A ANOS1 BBS10 C2orf42 CAPRIN1 CDON CERS6 DLGAP1 GEMIN2 GIPC1 GRID2 HIF3A KATNAL1 KCMF1 MKS1 NBAS NCOA2 NCOA3 OLFM2 PAWR PRC1 RARA RNF111 SLX4 TMEM169 TYRO3 WDFY3 ZNF93
